Paper: PMC10351710
Gene lists read by software from the paper's tables and supplementary files (Rummagene). Names were converted to human gene symbols, whatever the organism studied; row order is not kept.

Column: pntd.0011089.s008.docx-0-Antibody
Caption: (ThermoFisher Scientific) to discriminate dead from live cells then stained with antibody panels described (**S2**)  Ex vivo T cell staining panel for PBMCs.(DOCX)  Click here for additional data file
Genes (8): CCR6, CD38, CD4, CD8A, CXCR3, CXCR5, FOXP3, IL7R
